Paper: PMC6205136
Source: Rummagene, which extracts columns of genes from supplementary tables. Genes are given as human symbols even where the study used another organism, and not in the table's order.

Column: jpr-11-2497.nxml--Gene
Caption: of the 19 SNPs was performed using standard methods as described in our previous publications.**2**  Descriptive statistics for pain candidate genes and SNPsADRB2COMTOPRM1AVPR1AGCH1KCNS1
Genes (6): ADRB2, AVPR1A, COMT, GCH1, KCNS1, OPRM1
